Paper: PMC6120446
Gene lists read by software from the paper's tables and supplementary files (Rummagene). Names were converted to human gene symbols, whatever the organism studied; row order is not kept.

Column: peerj-06-5527-s007.xlsx-FL_up-regulated_present_study-Gene_symbol
Caption: with AB erythroblasts, whereas 329 genes (340 transcripts) showed the opposite pattern (Fig. 2, **Table S2**)  Genes with significant differential expression between fetal liver (FL) and adult peripheral blood (AB)-derived erythroblastsGene lists are shown in separate tabs showing FL up-regulated and AB up-regulated genes from separate analysis of microarray datasets of the present study and Xu et al. study (Xu et al., 2012). For each gene, the fold-change and adjusted p-value from Limma analysis is shown together with information on whether it is found significant in the dataset of another study or in meta-analysis, and whether the gene is represented by feature(s) present only in the microarray platform used for that study  Click here for additional data file
Genes (1337): AATF, ABAT, ABCE1, ABCF1, ABCF2, ABCG2, ABRAXAS1, ACADM, ACLY, ACO2, ACOT9, ACOX1, ACP3, ACSM3, ACTG1, ACTN4, ACTR2, ACTR6, ACTR8, ADAM9, ADAR, ADCY7, ADD3, AFG3L2, AGFG1, AGPAT5, AGPS, AHCTF1, AHCY, AHCYL1, AHSA1, AIF1, AIFM1, AIRIM, AKIP1, AKIRIN1, AKIRIN2, ALDH1B1, ALDOA, ALG1, ALG8, ALKBH1, ALKBH3, ANAPC1, ANAPC13, ANAPC15, ANAPC5, ANKFY1, ANKRD13A, ANKRD40, ANO6, ANXA5, ANXA7, AP3D1, AP3M1, AP4E1, APEX1, API5, APLNR, APOBEC3C, APOBEC3D, APOL6, APOO, APOOL, APP, APPBP2, APPL1, ARCN1, ARFGEF2, ARHGAP18, ARHGDIB, ARID3A, ARID3B, ARK2N, ARL13B, ARL5B, ARL8B, ARMC1, ARPC5, ASAH1, ASCC1, ASF1A, ASNS, ASNSD1, ATIC, ATP11A, ATP11C, ATP1B1, ATP2A2, ATP5F1A, ATP5MC1, ATP5MF, ATP5MJ, ATP5PB, ATP5PF, ATP6AP2, ATP6V0A2, ATP6V0D2, ATP6V1H, ATP8A1, ATP8B2, ATR, ATRN, ATXN10, ATXN2L, AUP1, B4GALT5, BACH1, BAG3, BAG4, BAZ1B, BCAS2, BCAT1, BCCIP, BCKDHB, BECN1, BEX1, BFAR, BLMH, BLOC1S6, BLVRA, BMS1, BOLA3, BPNT1, BRAP, BRCC3, BRI3BP, BRWD3, BTRC, BYSL, C19orf53, C1QBP, C3, CANX, CAPNS1, CARNMT1, CBL, CBLB, CBS, CCDC117, CCDC125, CCDC25, CCDC34, CCDC43, CCDC47, CCDC50, CCDC6, CCDC68, CCDC91, CCL2, CCNB1IP1, CCNF, CCNG1, CCNG2, CCNJ, CCR4, CCR7, CCT2, CCT3, CCT4, CCT5, CCT7, CCT8, CD109, CD14, CD1C, CD68, CDC123, CDC23, CDC25A, CDC37, CDC6, CDCA7, CDCA8, CDIN1, CDK4, CDK5RAP1, CDK8, CEBPZ, CEMIP2, CENPH, CENPV, CEP20, CEP76, CFAP20, CFAP68, CHAF1B, CHCHD1, CHD1, CHD4, CHD7, CHD8, CHEK2, CHMP4B, CHTF8, CHUK, CIAPIN1, CILK1, CIRBP, CISH, CITED2, CLCN4, CLEC7A, CLN6, CLNS1A, CLPP, CLPX, CLTA, CLUH, CMPK1, CMTR1, CNBP, CNIH1, CNOT11, CNOT6, CNOT9, CNRIP1, COA1, COA6, COASY, COL4A5, COLGALT1, COMMD2, COMMD9, COPG1, COPS6, COPS7A, COQ3, COQ7, CORO1C, COX18, COX5A, COX6A1, COX7B, COX7C, CPED1, CPSF2, CPSF3, CPT2, CREB3L2, CRK, CS, CSPP1, CTDSPL2, CTH, CTNNAL1, CTPS1, CTPS2, CTR9, CTSA, CTSC, CTSG, CTSL, CTSS, CUL1, CUL2, CUL4B, CXCL1, CXCL8, CYB5A, CYBB, CYRIB, DAD1, DARS1, DARS2, DCAF1, DCAF7, DCPH1, DCPS, DCTN5, DCTPP1, DCUN1D5, DDI2, DDX10, DDX18, DDX19B, DDX21, DDX27, DDX39A, DDX3X, DDX55, DENND5A, DERA, DERL1, DFFA, DHPS, DHRS11, DHX32, DHX36, DHX8, DIAPH1, DIAPH2, DICER1, DIMT1, DIP2B, DIS3, DKC1, DLAT, DMAC2, DMXL2, DNAJA2, DNAJB11, DNAJC6, DNAJC7, DNMBP, DOCK8, DONSON, DPH5, DPP3, DPP9, DPY19L3, DPY30, DRAM1, DUS1L, DUS4L, DUSP11, DZIP3, E2F3, EBNA1BP2, EBPL, ECHDC1, EDEM3, EEF2, EEF2K, EEIG2, EFR3A, EFTUD2, EI24, EID1, EIF1AD, EIF1AX, EIF2A, EIF2AK4, EIF2B1, EIF2B3, EIF2B5, EIF2D, EIF2S2, EIF2S3, EIF3A, EIF3B, EIF3C, EIF3D, EIF3E, EIF3G, EIF3I, EIF3L, EIF3M, EIF4EBP2, EIF4H, ELAC1, ELAC2, ELF1, ELP2, ELP3, ELP5, EMC1, EMC7, EMILIN2, ENO1, ENOPH1, ENTPD7, EPB41L3, EPB41L4A, EPB41L5, ERAL1, ERCC4, ERCC8, ERI1, ERMP1, ERP44, ETF1, EXOSC3, EXOSC8, EXOSC9, FAF2, FAH, FAM117B, FAM168B, FAM184A, FAM32A, FAM78A, FANCM, FAR2, FARSA, FASTKD1, FBL, FBN1, FBXL12, FCF1, FCGR1A, FECH, FH, FKBP3, FNDC3B, FOCAD, FOXN2, FTL, FTSJ1, FTSJ3, FUBP1, FUCA1, FUCA2, FUS, FUT1, FZD3, G3BP1, GABPA, GAS2L1, GATA5, GATB, GATC, GBE1, GCC2, GCN1, GDE1, GEMIN5, GEMIN7, GFM1, GGA2, GGCT, GID8, GINS2, GIT2, GLO1, GLS, GMNN, GNL2, GNL3, GNPNAT1, GOPC, GOT1, GOT2, GPATCH11, GPATCH4, GPHN, GPI, GPN1, GPNMB, GRB2, GRN, GRPEL1, GRSF1, GRWD1, GSK3B, GSR, GSTO1, GSTP1, GTF2H1, GTF3A, GTF3C1, GTF3C2, GTF3C6, GTPBP4, GTPBP8, GUF1, GXYLT1, GYG1, HACD2, HACD3, HACL1, HAUS1, HBE1, HBG1, HBZ, HDDC2, HDHD2, HEATR1, HERC2, HEXA, HEXB, HEY2, HIGD2A, HLTF, HM13, HMGA1, HMGCS1, HMGN3, HMGN5, HMGXB3, HNRNPA0, HNRNPDL, HNRNPF, HNRNPM, HNRNPR, HPRT1, HPS3, HS2ST1, HSD17B7, HSP90AB1, HSP90B1, HSPA4, HSPA4L, IARS2, ICAM4, IDH3B, IER3IP1, IFNAR1, IFTAP, IGF1R, IGF2BP1, IGF2BP3, IL40, ILF3, IMPACT, IMPDH2, INPP4A, INTS13, INTS2, INTS5, INTS9, INVS, IPO11, IPO5, IPO7, IPO8, IQGAP2, IREB2, ISG20L2, ITCH, ITGA5, ITGAV, ITM2A, JMJD1C, JMJD8, KARS1, KATNA1, KBTBD8, KCNE3, KCTD3, KCTD5, KCTD6, KDSR, KEAP1, KLF9, KLHL15, KNOP1, KPNA4, KPNA6, KPNB1, KRAS, KRCC1, KREMEN1, KRT13, KSR1, KXD1, KYAT3, LACC1, LAMP1, LAMP2, LANCL2, LAPTM4B, LAPTM5, LARP1, LARS1, LAS1L, LCMT1, LCOR, LCP1, LDAH, LDHA, LDHB, LGR4, LIAS, LIMS3, LIN28B, LIN7C, LMAN1, LMNB1, LRP6, LRPPRC, LRRC34, LRRC47, LRRC58, LRRC59, LRRC8D, LRRK2, LSM14A, LTA4H, LTV1, LYAR, LYN, LYPLA1, LYRM7, LYZ, MAGEF1, MAK16, MANSC1, MAPK14, MAPK1IP1L, MAPKAPK3, MAPKAPK5, MAPRE3, MARCHF2, MARCHF3, MARS2, MAX, MBTPS1, MBTPS2, MCEMP1, MCM10, MCM2, MCM3, MCM6, MCM7, MCMBP, MCTS2, MDH2, ME2, MED14, MED24, MEIOB, MERTK, METAP1, METTL13, METTL22, MFAP3L, MFSD11, MGAT4A, MGST1, MIB1, MICOS13, MIEF1, MIMS1, MIPEP, MIX23, MKKS, MKRN2, MLLT3, MMP14, MMP9, MNDA, MNS1, MOCS3, MON1B, MORC2, MOSPD3, MPEG1, MPI, MPO, MPV17, MRM1, MRM2, MRPL11, MRPL13, MRPL15, MRPL16, MRPL2, MRPL20, MRPL3, MRPL30, MRPL32, MRPL35, MRPL39, MRPL40, MRPL45, MRPL46, MRPL47, MRPL50, MRPL53, MRPL58, MRPL9, MRPS15, MRPS16, MRPS21, MRPS23, MRPS27, MRPS28, MRPS35, MRPS5, MRPS7, MRPS9, MRTO4, MS4A7, MSANTD4, MSH6, MSN, MT1X, MTA2, MTERF2, MTHFD1, MTHFD1L, MTIF2, MTMR1, MTMR12, MTMR6, MTO1, MTR, MYC, MYDGF, MYH10, MYL4, NAA15, NAA25, NABP2, NAF1, NAIP, NAMPT, NARS1, NAT10, NAT9, NAXE, NBN, NBR1, NCAPD2, NCF2, NCKAP1, NCOA1, NCOA5, NDC1, NDUFA1, NDUFA9, NDUFAB1, NDUFAF1, NDUFB5, NDUFS1, NEK2, NEK3, NELFCD, NETO2, NFS1, NFU1, NFXL1, NHEJ1, NHLRC3, NIF3L1, NIFK, NIPAL2, NKRF, NLK, NMD3, NME1-NME2, NMT1, NOA1, NOAZFP, NOB1, NOC3L, NOL10, NOL11, NOL6, NOL7, NOL9, NOLC1, NOM1, NONO, NOP14, NOP16, NOP2, NOP56, NOP58, NR2F6, NRAS, NSA2, NSMAF, NSUN2, NSUN4, NT5C2, NT5DC2, NUCKS1, NUCLEOLIN, NUDC, NUDCD2, NUDT12, NUFIP1, NUFIP2, NUP133, NUP205, NUP93, NUS1, OAT, OBSCN, OCIAD1, ODAD4, OGFOD1, OLR1, OPA1, ORC6, OSBP, OSBPL11, OSBPL1A, OSTC, OSTF1, OTUD6B, OTUD7B, OTULINL, OXA1L, PA2G4, PABPC4, PAICS, PAIP2B, PAK1IP1, PALB2, PAPPA, PARK7, PARL, PARP12, PCGF5, PCGF6, PCMTD2, PCYT1B, PDCD11, PDCD4, PDCD5, PDE12, PDE3B, PDHA1, PDK1, PDK3, PEBP1, PEPD, PES1, PEX12, PFAS, PFDN1, PFDN2, PFN1, PGGT1B, PGK1, PGRMC1, PHAF1, PHB1, PHB2, PHF6, PHGDH, PHKA1, PHOSPHO1, PI4K2B, PIAS2, PIGS, PIH1D1, PIK3R1, PIK3R4, PIM2, PINX1, PITPNB, PKLR, PKM, PLA2G7, PLAA, PLAG1, PLAGL1, PLAUR, PLBD2, PLD1, PLPBP, PLXDC2, PM20D2, PMAIP1, PMPCA, PMPCB, PMS2, PNO1, PNPLA4, PNPT1, POGLUT2, POLDIP2, POLR1A, POLR1B, POLR1E, POLR1F, POLR2D, POLR3A, POLR3B, POLR3E, POMK, PPA1, PPAT, PPIB, PPIF, PPIL1, PPIL4, PPM1G, PPP1CC, PPP1R15B, PPP3CA, PPP4R2, PPP6C, PRCC, PRDX1, PRDX5, PREP, PRKAR2A, PRKCA, PRKCSH, PRKD3, PRKDC, PRMT3, PRMT5, PROS1, PROSER1, PRPF19, PRPF31, PRPF39, PRPF4, PRPSAP2, PRR11, PRR14L, PRTN3, PSAT1, PSMA1, PSMA2, PSMA6, PSMB2, PSMB5, PSMB7, PSMC4, PSMC5, PSMD11, PSMD3, PSMD7, PSME2, PSME3, PSME4, PSMF1, PSMG1, PTBP1, PTDSS1, PTGES3L-AARSD1, PTPMT1, PTPN11, PTPRJ, PUM1, PUM3, PUS7, PWP1, PYCR2, PYURF, QNG1, QPRT, QRSL1, R3HDM1, RAB1A, RAB21, RAB27A, RAB31, RAB7A, RAB8A, RAB9A, RABGGTB, RABL3, RAD54L2, RAG2, RAMAC, RAN, RAVER2, RBBP6, RBM22, RBM27, RBM28, RBM3, RBMX2, RCC2, RCHY1, RCN1, RDH10, REEP3, REPS1, RFC2, RGPD2, RGS10, RHOBTB3, RHOT1, RIDA, RIGI, RIMOC1, RIOK1, RNF6, RNMT, RNPS1, ROBO1, RPA2, RPAP3, RPF1, RPF2, RPL12, RPL29, RPL9, RPN2, RPP14, RPP30, RPS23, RPS25, RPS27A, RPS6KB1, RPS8, RRP1, RRP12, RRP1B, RRP36, RRS1, RSL1D1, RSL24D1, RTCB, RTN3, RTN4, RUVBL1, RUVBL2, RWDD1, S100A8, S100A9, SAAL1, SACK1A, SACS, SAFB, SAP30BP, SBNO1, SCAF4, SCML1, SCO1, SDAD1, SDHAF3, SDHD, SEC11A, SEC23B, SEC24A, SEH1L, SEL1L3, SELENOF, SENP2, SERBP1, SERPINB1, SERPINB6, SERPINF1, SERPINI1, SF1, SF3A3, SF3B3, SF3B4, SFT2D1, SFXN2, SFXN4, SGK1, SGTA, SH3BGRL2, SHLD2, SHQ1, SIGMAR1, SIRAL1, SKA2, SKAP2, SKIL, SKP2, SLBP, SLC16A1, SLC16A10, SLC16A6, SLC16A9, SLC25A32, SLC25A33, SLC25A36, SLC25A5, SLC25A6, SLC29A1, SLC30A10, SLC30A7, SLC35B2, SLC35B4, SLC37A1, SLC38A1, SLC38A5, SLC39A6, SLC39A8, SLC43A2, SLC66A1, SLC7A11, SLC7A6, SLCO4C1, SLIRP, SMAD4, SMAD5, SMAD6, SMARCAD1, SMARCC1, SMCR8, SMIM10, SMIM13, SMIM15, SMIM19, SMIM26, SMN2, SMNDC1, SMYD2, SNAP23, SNAPC5, SNRNP48, SNRPA, SNRPC, SNRPD1, SNRPF, SNRPN, SNX14, SNX27, SNX5, SNX6, SOAT1, SORT1, SP110, SPDL1, SPNS1, SPP1, SPTSSA, SQOR, SRD5A3, SRM, SRP19, SRP68, SRP72, SRPK1, SRPK2, SSB, SSRP1, ST3GAL2, ST6GALNAC1, STARD3NL, STARD7, STAT3, STIM2, STK10, STK26, STON2, STX18, SUCLA2, SUCLG1, SUCLG2, SUPT16H, SUPT4H1, SUPT6H, SUPV3L1, SYAP1, SYDE2, SYNCRIP, TAF12, TAF13, TAF15, TAF1D, TAF5, TAF8, TANC1, TARP, TARS2, TBC1D12, TBCCD1, TBCE, TBK1, TCEAL9, TCHP, TCP1, TERF2, TEX9, TFAM, TFCP2, TGDS, TGFBR1, TGM2, THBS1, THEM4, THG1L, THOC5, THRA, THRAP3, TIMELESS, TIMM10, TIMM21, TIMM44, TIMM50, TIMM9, TIMMDC1, TIPIN, TJP2, TKT, TLR8, TMCO1, TMED7, TMED8, TMEM109, TMEM126A, TMEM126B, TMEM128, TMEM135, TMEM167A, TMEM170A, TMEM214, TMEM230, TMEM245, TMEM248, TMEM33, TMEM63B, TMEM69, TMEM97, TMPPE, TMPRSS4, TMT1A, TMX1, TNPO1, TNPO3, TOMM40, TOMM5, TOMM70, TRANK1, TRAP1, TRAPPC1, TRAPPC10, TRAPPC2L, TRAPPC8, TREML2, TRIB2, TRIM44, TRIP12, TRIT1, TRMT1, TRMT6, TRMT61B, TRUB2, TSC22D2, TSEN15, TSLIG3A, TSN, TSPAN14, TSPAN3, TSR1, TSR2, TTC27, TTC9C, TTLL4, TUBB1, TUBB6, TUBD1, TUBGCP2, TUBGCP4, TUFM, TULP4, TXLNG, TXN, TXN2, TXNRD1, TYMS, TYW3, U2AF2, UBA1, UBA2, UBA5, UBAP1, UBE2J1, UBE3A, UBE3D, UBL7, UBLCP1, UBR7, UBXN8, UCHL3, UFC1, UGCG, UGGT2, UMPS, UPF1, UQCRFS1, UQCRHL, URB1, URB2, USP10, USP22, USP28, USP39, USP6NL, UTP11, UTP15, UTP18, UTP20, UTP25, UTP4, UTP6, UXT, VAMP7, VARS1, VCAN, VDAC1, VDAC2, VIRMA, VMP1, VPS33A, VPS36, VPS39, VSIG4, VWA8, WARS2, WBP11, WBP4, WDFY1, WDR12, WDR3, WDR36, WDR43, WDR44, WDR45B, WDR5, WDR77, WDR82, WEE1, XBP1, XPO4, XPO5, XPR1, XRCC5, XRN2, XTBD1, YARS1, YIPF5, YKT6, ZBTB10, ZBTB2, ZBTB34, ZC3HAV1, ZCCHC17, ZDHHC16, ZFAND4, ZMPSTE24, ZMYM4, ZNF100, ZNF146, ZNF195, ZNF217, ZNF283, ZNF322, ZNF326, ZNF33B, ZNF383, ZNF518B, ZNF652, ZNF681, ZNF689, ZNF711, ZNF770, ZNF91, ZNHIT6, ZPR1, ZSWIM6, ZSWIM7

Column: peerj-06-5527-s007.xlsx-FL_up-regulated_Xu_et_al-Gene_symbol
Genes (398): ABAT, ABR, ABT1, ACAA2, ACOT9, ACRBP, ACTB, ACVR1B, ADGRE2, ADI1, ADORA2B, AIF1, AIP, AKR1B1, ALAS1, ALG1, ALOX12, ANKRD39, ANXA2, AP5S1, APOOL, APPL1, AQP10, AREG, ARHGAP32, ARHGDIA, ARL17A, ASIC4, ATG10, ATP2A3, ATP5MJ, AURKAIP1, AVEN, AXL, AZGP1, BAG2, BAG3, BBIP1, BHLHE40, BIN2, BRI3BP, BTK, C11orf96, C17orf58, C1orf116, C2CD4B, CALM1, CAMK1, CAP1, CARMIL1, CAV2, CAVIN2, CBFB, CCDC50, CCNJL, CD33, CD52, CD55, CD69, CDCA7, CDKN1C, CELF2, CHCHD2, CHURC1-FNTB, CKB, CLEC11A, CLIC1, CNN3, COL23A1, COL4A5, CPA3, CPED1, CRIM1, CRISP2, CRYAB, CRYBA4, CRYM, CSNK1E, CSRNP1, CST3, CTDSP1, CUL4A, CXXC5, CXorf65, CYRIA, DAD1, DBI, DCPH1, DENND5A, DES, DLC1, DLG4, DLK1, DNM1, DNMBP, DPP3, DUSP2, DUSP7, E2F3, ECE2, EGLN1, EGR1, EIF2S3, EMP2, ENDOG, ENO1, EPB41L5, EPS8L1, ERO1A, ERRFI1, ESRRG, EXOSC3, EXOSC4, FABP5, FAH, FAM171A1, FAM174B, FAM89B, FAR2, FDX1, FHOD1, FILIP1L, FKBP1A, FKBP4, FOXD1, FOXH1, GAL, GALE, GALM, GATA2, GATA5, GATC, GEMIN7, GNAI1, GNL3, GORASP2, GP1BB, GPATCH4, GPNMB, GPR65, GSTO1, GSTP1, GSTT1, GYG1, HBE1, HBG1, HBZ, HDDC2, HHEX, HIF3A, HOMER1, HPDL, HPGD, HPGDS, HS6ST1, HSP90B1, HSPA4L, ID2, IDH3A, IGF2BP1, IGF2BP3, IL9R, IMP3, INKA2, INPP5A, ITM2A, ITPRIPL2, KBTBD8, KLF15, KLHL6, KRT13, KRT19, KSR1, L3HYPDH, LAPTM4B, LAT, LCP1, LDLRAD3, LEPROTL1, LGALS1, LGALS9, LIMD2, LIN28B, LOC389831, LOX, LRRC59, LRWD1, LYN, MAGED2, MAPKAPK3, MARS2, MAST4, MATR3, MAVS, MBOAT7, MBTPS2, MCAT, MECOM, MGST1, MINDY4, MIPEP, MLLT1, MOCOS, MPDZ, MRPL17, MRPL21, MRPL41, MRPS28, MRTO4, MTFP1, MTG1, MXRA8, MYBBP1A, N4BP3, NABP1, NAMPT, NCKIPSD, NDRG3, NEFH, NFIL3, NLRP2, NOP16, NPEPPS, NR2F6, NT5DC2, NUS1, NXN, ORAI2, P2RX1, PAWR, PBDC1, PCGF2, PCMTD1, PCYT1A, PDE3A, PDE4A, PDLIM1, PDLIM5, PDXK, PEA15, PFN1, PHB1, PHF19, PIH1D1, PIK3R1, PIMREG, PINLYP, PITPNC1, PKM, PLA2G4A, PLEK, PLN, PLPP1, PMM2, PNCK, PNKD, PNMT, POR, PPARD, PPAT, PPIB, PPIH, PPP1R14A, PPP1R18, PPP1R3C, PPP5C, PRDM11, PRDX1, PRDX4, PRG2, PRICKLE1, PRKCA, PRKCB, PRKD3, PRMT5, PROSER2, PRR13, PRXL2A, PTGER3, PTGES2, PUDP, PXN, PYCARD, RAB31, RAC2, RAC3, RBM19, RCSD1, REEP6, RELN, RFK, RGS13, RGS2, RHOC, RHPN2, RIOK2, RMDN1, RMND1, RNASET2, ROBO1, ROR2, RPS23, RRP1B, RRP9, S100A10, SAMHD1, SAMSN1, SCARB1, SDHAF1, SEMA4C, SEPTIN10, SEPTIN9, SERPINB6, SETMAR, SH3BGRL3, SIGLEC6, SKP2, SLC16A1, SLC25A13, SLC25A32, SLC30A9, SLC38A1, SLC5A6, SLC6A6, SLCO4C1, SMIM13, SMN1, SNX5, SOCS1, SOD3, SOWAHC, SPAG4, SPATA9, SPR, SPRED1, SPRY2, SPTSSA, SSBP4, STAP1, STAR, STK10, STMN3, STON2, STX3, SURF6, SYNCRIP, TAC3, TAF1A, TAOK3, TBC1D12, TBC1D4, TBCB, TESPA1, TGFB1, TGFBR1, THEM4, THOC2, TIMM10, TIMP1, TIMP3, TIPARP, TMED5, TNIK, TNNI3, TNNT2, TOMM5, TRA2A, TRAF4, TRIB1, TSPAN3, TSPAN32, TUBB1, TUBB6, TUSC3, TWSG1, TXNDC17, UBE2E2, UBE2N, UMPS, UNC93B1, UQCC5, VWCE, WAS, WDR1, WNT5B, WT1, XRRA1, YIF1B, ZBTB34, ZBTB43, ZCCHC17, ZDHHC16, ZFTA, ZIC2, ZNF195, ZNF880, ZNG1A, ZNRD2

Column: peerj-06-5527-s007.xlsx-AB_up-regulated_Xu_et_al-Gene_symbol
Genes (541): A4GALT, AARS1, AASS, ABCB10, ABHD2, ABL1, ACADS, ACSBG1, ACSL1, ADD2, AK1, AKAP8L, AKR1C3, ALAD, ALDH5A1, ALG13, ALPL, ANK1, ANKRA2, ANLN, AP2B1, APPL2, AQP1, AREL1, ARGLU1, ARHGAP19, ARHGEF2, ARHGEF37, ARL6IP1, ARL6IP6, ASAP1, ASCC3, ASPM, ATL3, ATP5IF1, ATP6V0D1, ATP7A, ATXN7, AZIN1, B3GALNT1, B3GLCT, B3GNT2, B4GALT1, BBX, BCL11A, BMPR2, BTAF1, BUB3, C18orf54, C1GALT1, C21orf58, C2CD5, C6orf89, C8orf88, CA1, CA2, CA8, CABLES2, CALCOCO2, CAPN2, CAPRIN2, CAPS2, CARD8, CARNMT1, CCDC14, CCDC15, CCDC18, CCNT2, CCS, CD36, CD44, CD47, CDC27, CDC7, CDK1, CDK2, CDK5RAP2, CDKN2C, CDYL2, CENPF, CENPH, CENPU, CEP135, CEP152, CEP192, CEP350, CEP68, CEP85, CGGBP1, CHMP2B, CHST12, CIP2A, CIT, CLCN4, CLIC2, CLK4, CNTLN, CPEB1, CPVL, CR1, CR1L, CRAT, CREBL2, CREBZF, CRLS1, CRTC3, CSNK1G3, CTDSPL, CTNNA1, CTSE, CYBRD1, DAAM1, DCAF11, DCAF8, DCTN4, DCUN1D4, DDB2, DDI2, DDX17, DDX60, DECR2, DEK, DEPDC1, DGKA, DGKH, DHRS13, DNAJA4, DNAJC21, DNASE1L1, DNM1L, DOCK9, DSG2, DST, ECT2, EGFL8, EHD3, EID3, EIF1B, EIF5A, ENPP7, ENSA, ENTPD5, EPB42, EPDR1, EXOC5, FAM131A, FAM13A, FAM76A, FAR1, FAS, FCGR2A, FCHO2, FGFR1OP2, FHIP2A, FN3KRP, FOXM1, FOXO1, FOXP1, FSD1L, FZD6, G2E3, GAB3, GAD1, GAS2L3, GATAD2B, GCLM, GCNT2, GFI1B, GKAP1, GLCE, GLIPR2, GNAQ, GOLGA8N, GPR27, GPSM2, GRINA, GTF2A1, GTPBP1, GTSF1, GUCD1, GXYLT1, HACD1, HAGH, HAUS3, HAUS4, HAUS6, HBB, HBD, HEBP1, HERC6, HES6, HIPK1, HMGB1, HNRNPH1, HNRNPH3, HOOK1, HP1BP3, HSDL2, HTATIP2, IFIH1, IKZF1, ILKAP, IMPA2, INIP, INTS6, IQGAP3, IQSEC1, IRF2BP2, ITGB1, ITPKB, ITSN2, JADE2, JAK1, JAK2, KANK1, KATNBL1, KCTD18, KDM6A, KHNYN, KIAA0930, KIF14, KIF20A, KIF21A, KIF26A, KIFC2, KLHDC8A, KLHL42, KLHL7, KNL1, KRR1, LANCL1, LAPTM4A, LCAT, LDLRAD4, LGALS3, LPCAT3, LRP1, LRP11, LRRC37A2, LRRC75A, LRRFIP2, LSM11, LXN, LYRM7, LYSMD2, MACROH2A1, MAMLD1, MAN2A1, MANEA, MAOA, MAP3K20, MAP3K5, MAP9, MARCHF6, MARCHF8, MBOAT2, MCUR1, MED25, METAP2, METTL21A, METTL4, METTL9, MFHAS1, MFSD6, MGAT4B, MGLL, MICALL1, MINDY3, MKI67, MMD, MOB3C, MOSPD1, MRPL43, MSL2, MSRB3, MTMR12, MTURN, MXD3, MXRA7, MYEF2, MYO1D, NAPRT, NBR1, NCEH1, NDFIP1, NDRG1, NEDD4, NEDD4L, NEK1, NEK2, NEMP1, NEURL1B, NFIA, NFIC, NMI, NMRK1, NNT, NPIPA1, NQO2, NR2C1, NRIP3, NSD2, NT5M, NUCKS1, NUF2, NUMA1, NUP210, NXPE3, OCRL, OGFRL1, OPTN, OSBPL2, OSM, OTUD1, PAFAH1B1, PAK6, PAPOLA, PARP10, PBK, PBX3, PCLAF, PCMTD1, PCNP, PCYT1B, PDIK1L, PDZD8, PDZK1IP1, PFKM, PGAP4, PHC3, PHF11, PHKB, PICALM, PIGC, PIGK, PIGQ, PIK3AP1, PIR, PKD2, PKN2, PLEKHF2, PLEKHH3, PLOD3, PLSCR4, PNISR, POLQ, POMZP3, PON2, PPDPF, PPM1A, PPP2R1B, PRC1, PRIMPOL, PRPS2, PRRG4, PSAT1, PSIP1, PSMF1, PTTG1IP, PURA, RAB10, RAB18, RAB22A, RABGAP1L, RACGAP1, RAD21, RAD51AP1, RADX, RALGPS2, RANBP10, RAP1A, RARRES1, RASEF, RBM12B, RBM5, RC3H1, RC3H2, RCCD1, RCL1, RCOR3, REC8, REPS2, RESF1, RETREG2, RETREG3, REV1, REXO2, RFXAP, RHBDD1, RIMKLB, RIMS3, RIPOR1, RNF141, RNF144A, RNF217, RO60, ROGDI, RPS6KC1, RRAGC, RRM1, RUMY1, SACK1D, SAMD9L, SAR1A, SCARB2, SCPEP1, SEC14L4, SEC22B, SEC63, SELENOP, SENP6, SENP7, SERINC5, SETD2, SFI1, SIK2, SIMC1, SLC11A2, SLC22A16, SLC22A5, SLC25A37, SLC25A38, SLC25A40, SLC2A4RG, SLC31A1, SLC40A1, SLC46A3, SLC50A1, SLC9B2, SLFN13, SLK, SMC2, SMC4, SNTB1, SNW1, SNX3, SOS2, SOX6, SPART, SPPL2A, SPTA1, SRBD1, SRSF6, SSBP3, SSR1, ST6GALNAC4, STRIP2, STX17, SUB1, SUCO, SUDS3, SUMO3, SVIP, SYNE3, SZT2, TAB3, TACC1, TAF1, TAF9B, TAPT1, TASOR, TBC1D2B, TDP1, TENT4B, TESC, TFDP1, TFRC, TGM2, THEMIS2, THRB, TIAL1, TLCD4, TLK1, TM7SF3, TM9SF3, TMBIM6, TMEM131, TMEM14C, TMEM50B, TMOD1, TMOD2, TMPO, TNS3, TOP2A, TPGS2, TPM1, TPR, TRIM10, TRIM58, TRIOBP, TRPM7, TSEN15, TSPAN33, TSPAN5, TSPO2, TTC32, TTK, TUBB2A, TUBE1, TUBG2, TULP3, TUT7, TXNDC16, UBAC1, UBE2D3, UBN2, UBR4, UGGT1, UNC119B, USP14, USP31, USP32, VANGL1, VEGFA, VPS13B, VTI1B, VWA8, WDFY1, WDR31, WDR76, YIPF6, YY1AP1, ZBTB4, ZC3H6, ZFP62, ZFYVE1, ZNF200, ZNF273, ZNF320, ZNF331, ZNF33A, ZNF367, ZNF493, ZNF555, ZNF559, ZNF600, ZNF605, ZNF677, ZNF718, ZNF736, ZNF814

Column: peerj-06-5527-s011.docx-0-TF
Caption: analysis of the combined dataset to determine which pathways/biological processes are reproducible between studies (**Table S5**)  List of transcription factors (TF) predicted to target fetal liver (FL) up-regulated and adult peripheral blood (AB) up-regulated genes called significant by meta-analysis  Click here for additional data file
Genes (28): CEBPA, CEBPD, CREB3L1, DBP, FOXA1, GATA1, GCM1, IKZF2, MAX, MXI1, MYB, MYC, NMRAL1, PAX3, PITX2, PITX3, POLR3A, POU2F2, RELA, SIN3A, SRF, STAT5A, TBX21, USP39, YY1, ZBTB33, ZNF143, ZNF407

Column: peerj-06-5527-s009.xlsx-FL_up-regulated-Symbol
Caption: and the Xu et al. datasets analyzed separately (Table S2), or combined in meta-analysis (**Table S4**)  The list of meta-analysis significant genesThe fold change values and p-values are shown for significant genes obtained from RankProd meta-analysis of the combined microarray dataset of this study and the Xu et al. study (Xu et al., 2012)  Click here for additional data file
Genes (587): ABAT, ABCE1, ABCG2, ABRAXAS1, ACAA2, ACLY, ACO2, ACOT9, ACSM3, ACTR2, ACTR6, ADCY7, ADD3, AGPAT5, AGTPBP1, AHCY, AIF1, AK2, AKIRIN1, ALAS1, ALDH1B1, ALDOA, ALDOC, ALG1, ALG8, ALOX12, ANXA2, ANXA5, APOBEC3C, APOOL, APP, APPL1, ARCN1, ARHGAP18, ARHGDIB, ARID3A, ATIC, ATP11A, ATP1B1, ATP2A2, ATP5MC1, ATP5MJ, ATP8B2, ATR, ATXN10, AVEN, BAG3, BCAT1, BCCIP, BCKDHB, BIN2, BMS1, BNIP3, BRWD3, C11orf96, C1QBP, CANX, CBFB, CBL, CCDC43, CCDC50, CCDC68, CCL2, CCNB1IP1, CCNJ, CCR7, CCT3, CCT7, CCT8, CD109, CD14, CD53, CD68, CDC123, CDCA7, CDIN1, CEBPD, CELF2, CEMIP2, CENPV, CHCHD1, CHD4, CHD7, CITED2, CLEC5A, CLEC7A, CLUH, CNRIP1, COL4A5, CORO1C, COX18, COX6A1, CPED1, CPT2, CRYZ, CTH, CTSC, CTSG, CTSS, CUL4A, CYBB, CYRIB, DAD1, DARS1, DCPH1, DDX10, DDX18, DDX19B, DDX21, DENND5A, DERL1, DHCR24, DHPS, DHRS11, DHX36, DIAPH2, DICER1, DIMT1, DIS3, DLAT, DMXL2, DNAJA2, DNMBP, DOCK2, DPP3, DZIP3, E2F3, EBNA1BP2, ECHDC1, EEIG2, EFTUD2, EGLN1, EGR1, EI24, EIF1AX, EIF2B3, EIF2S3, EIF3G, EIF3I, EIF3M, EIF5B, ELF1, EMC1, EML4, ENO1, ENTPD7, EPB41L5, EPCAM, ERAL1, ERO1A, ESF1, EXOSC3, FABP5, FAH, FAM117B, FAM162A, FAM171A1, FAR2, FBL, FBN1, FCER1G, FCN1, FH, FLNA, FOCAD, FPR1, FUCA2, FZD3, GATA5, GATC, GBE1, GEMIN5, GEMIN7, GFM1, GLUD2, GNL3, GNPNAT1, GOPC, GOT2, GPATCH4, GPHN, GPI, GPNMB, GRB2, GRPEL1, GRWD1, GSR, GSTO1, GSTP1, GTF3A, GTPBP4, GTPBP8, GUF1, GYG1, HACD3, HBE1, HBG1, HBZ, HCLS1, HDDC2, HDHD2, HDHD5, HEATR1, HEY2, HIF3A, HIGD2A, HK2, HMGA1, HMGCS1, HMGN3, HNRNPDL, HOMER1, HPGD, HPGDS, HS2ST1, HSD17B7, HSP90AB1, HSP90B1, HSPA4, HSPA4L, IARS2, ICAM4, IDH3A, IGF2BP1, IGF2BP3, IL40, IMPACT, IMPDH2, INTS13, INTS9, INVS, IPO5, IQGAP1, IQGAP2, ITGA5, ITGAV, ITM2A, KBTBD8, KCNE3, KNOP1, KPNB1, KRT13, KRT19, KSR1, LAPTM4B, LAPTM5, LCP1, LDHA, LDHB, LDLRAD3, LGALS1, LIN28B, LMAN1, LOX, LRPPRC, LRRC34, LRRC47, LRRC59, LRRC8D, LTV1, LYAR, LYN, LYPLA1, LYZ, MAGEF1, MAK16, MANSC1, MAPKAPK3, MARCHF3, MAVS, MAX, MBTPS1, MBTPS2, MCCC2, MCMBP, MDH2, ME2, METAP1, MGST1, MIMS1, MIPEP, MLLT3, MMP14, MMP9, MNDA, MNS1, MPEG1, MPI, MPO, MRM1, MRPL11, MRPL12, MRPL15, MRPL16, MRPL2, MRPL35, MRPL4, MRPL40, MRPL58, MRPS15, MRPS23, MRPS27, MRPS28, MRPS35, MRPS7, MRTO4, MSN, MT1G, MT1H, MT1X, MT2A, MTHFD1, MTR, MYC, MYDGF, NAA15, NAIP, NAMPT, NAT10, NAXE, NCKAP1, NDRG3, NDUFA9, NDUFAF1, NETO2, NFIL3, NME1-NME2, NOAZFP, NOB1, NOC3L, NOL10, NOL7, NOLC1, NOP14, NOP16, NOP2, NR2F6, NSMAF, NSUN2, NT5C2, NT5DC2, NUCLEOLIN, NUFIP1, NUS1, NXF3, OBSCN, OGFOD1, OLR1, OTULINL, OXA1L, PAICS, PARK7, PBDC1, PCGF5, PDCD11, PDCD4, PDCD5, PDE3B, PDK1, PEBP1, PES1, PFAS, PFN1, PGGT1B, PGK1, PGRMC1, PHB1, PHGDH, PHOSPHO1, PIK3R1, PKLR, PKM, PLA2G7, PLAC8, PLAG1, PLAGL1, PLD1, PLEK, PLIN2, PLXDC2, PLXNC1, PM20D2, PMPCA, PNKD, PNMT, PNO1, PNPT1, POGLUT2, POLR1B, POLR1C, POLR1F, POLR3B, PPA1, PPAT, PPIB, PPIF, PPIL1, PRDX1, PRDX5, PREP, PRKAR2A, PRKCA, PRKD3, PRMT5, PROS1, PRPF19, PRRC2C, PRTN3, PRXL2A, PSMB2, PSMC4, PSME3, PTPRC, PTPRJ, PUM3, PUS7, PWP1, QPRT, QRSL1, RAB31, RABGGTB, RAMAC, RANGRF, RAVER2, RBM28, RCHY1, REPS1, RFK, RHOBTB3, RICTOR, RIDA, RIOK1, RNASE6, ROBO1, RPAP3, RPN2, RPS23, RRP1B, RRS1, RSL1D1, RTCB, RUNX1T1, RUVBL2, RWDD2B, S100A12, S100A8, S100A9, SACK1A, SACS, SAMHD1, SBNO1, SCD, SDAD1, SDHAF3, SEC11A, SEH1L, SERPINB1, SERPINB6, SERPINF1, SERPINI1, SFXN2, SFXN4, SHLD2, SIGMAR1, SKIL, SKP2, SLC16A1, SLC16A9, SLC25A17, SLC25A32, SLC25A33, SLC27A2, SLC2A3, SLC30A10, SLC35B4, SLC38A1, SLC38A5, SLC39A6, SLCO4C1, SLIRP, SMAD6, SMARCC1, SMIM13, SMYD2, SNAP23, SNRPC, SNRPD1, SNX5, SORD, SORT1, SP110, SPP1, SPRED1, SPTSSA, SRFBP1, SRM, STAP1, STARD3NL, STARD7, STAT3, STAT5A, STK10, STK26, STON2, SUPV3L1, SYNCRIP, TAF1D, TAGLN2, TANC1, TARP, TBC1D12, TBC1D4, TBK1, TET1, TEX9, TFAM, TGFBR1, THBS1, THEM4, TIMM50, TIMP3, TKT, TLR8, TMED8, TMEM126A, TMEM33, TMEM45A, TMEM69, TMEM97, TMSB10, TNIK, TNPO1, TOMM40, TOMM5, TRAP1, TRAPPC2L, TREML2, TRIB2, TRIM44, TRMT1, TRMT6, TRUB2, TSLIG3A, TSPAN3, TSPAN32, TSPAN6, TSR1, TTC27, TTLL4, TUBB1, TUBB6, TUBD1, TUBGCP2, TUFM, TULP4, TXN, TYW3, UBA5, UBE2E2, UCHL3, UMPS, USP10, USP28, UTP11, UTP15, UTP20, UTP4, VCAN, VDAC1, VIM, VPS33A, WARS2, WDR12, WDR3, WDR36, WDR43, WDR45B, XRN2, YWHAB, ZBTB10, ZBTB34, ZCCHC17, ZDHHC16, ZMYM4, ZNF195, ZNF322, ZSWIM7

Column: peerj-06-5527-s009.xlsx-AB_up-regulated-Symbol
Genes (261): A4GALT, AASS, ABCA5, ACHE, ACSL1, ADGRG1, AFDN, AKR1C1, AKR1C3, ALDH1A1, ANKRD20A1, ANKRD36, ANKRD36B, ANKRD36C, APOL3, AQP1, AQP3, ARHGEF37, ATP7B, B3GALNT1, BCAM, BCL11A, BCL2L1, BMPR2, BOLA2, C12orf57, CA1, CA2, CAPRIN2, CAPS2, CBX4, CCDC14, CCDC144A, CCDC15, CCDC18, CCDC32, CD36, CD44, CDK14, CDK19, CDKN2C, CDR2, CDYL2, CHST12, CLC, CLIC2, CNNM2, COL15A1, CPEB1, CPEB2, CPEB4, CPLANE1, CR1L, CREBRF, CSGALNACT2, CTDSPL, CTNNA1, CYSLTR2, DDIT3, DGKA, DNAJA4, DOCK5, DSG2, EIF5A, ENDOD1, ENG, EPDR1, ESR2, F8A1, FAM133B, FAM13A, FAS, FBXO9, FCER1A, FCGR2A, FHDC1, FHL2, FKBP1B, FMNL3, FOXO1, FOXO3, FSD1L, GAS2L3, GCH1, GCLM, GCNT2, GDPD5, GFOD1, GLIPR2, GRINA, GTSF1, GUK1, H1-10, H1-5, H2AC14, H2AC15, H2AC17, H2AC7, H3C1, H3C2, H3C3, H4C1, HACD1, HAGH, HBB, HBD, HDC, HDGFL3, HECTD4, HERC6, HLA-A, HLA-C, HLA-DRB1, HOOK1, HP1BP3, HSBP1L1, IFI27, IFI44, IFITM1, IMPA2, IQSEC1, IRF9, IRS2, JAZF1, KAT2B, KIAA0930, KIF21A, KIF26A, KLHDC8A, LGALS3, LRP1, LYSMD2, LYST, MACROH2A1, MAP2K2, MAP3K5, MAP7, MARCHF8, MBOAT2, MCUR1, MFSD6, MICALL1, MINDY3, MMD, MORC3, MOSPD1, MS4A2, MSRB3, MXD3, NAPB, NBPF3, NDFIP1, NEURL1B, NFIA, NFIC, NFIX, NPIPA1, NPIPA5, NPL, NT5M, NUDT4, OPTN, OSBPL2, PACSIN2, PAQR9, PDZK1IP1, PEAR1, PGAP4, PHLPP2, PKD2, PLEKHH3, PLPP4, PLSCR4, PNP, POLE2, PPDPF, PPP1R9B, PPP2R5B, PRC1, PRRG4, PTMS, RAB11FIP3, RAB6B, RADX, RANBP10, REC8, RFXAP, RHCE, RHD, RIMKLB, RIPOR1, RNASE2, RNF144A, RNF217, SACK1D, SAMD9L, SANBR, SCARB2, SELENOP, SENP7, SERINC5, SERPINE2, SGPP1, SLC14A1, SLC18A2, SLC22A16, SLC22A23, SLC22A4, SLC25A15, SLC2A4RG, SLC46A3, SLC50A1, SLC9B2, SMIM5, SMOX, SNTB1, SOX6, SPTLC2, SRGAP2, SRGAP2C, SSBP3, ST6GALNAC4, STK17B, STK32B, STOM, STRIP2, STXBP1, SUCO, SVIP, SYBU, TAB3, TACC1, TCEA1, THRB, TMCC2, TMEM86B, TNS1, TNXB, TOP6BL, TPM1, TRAK2, TRIB3, TRIM10, TSPO, TSPO2, TUBA1A, TUBB2A, TUBG2, UTY, VEGFA, VPS13B, WNK1, WWC3, YPEL4, ZDHHC2, ZMIZ1, ZNF23, ZNF462, ZNF563, ZNF718, ZNF83
